Paper: PMC5316832 (part 2 of 3)
Source: Rummagene, which extracts columns of genes from supplementary tables. Genes are given as human symbols even where the study used another organism, and not in the table's order.

Column: ncomms14421-s10.xlsx-Cluster11-15-Unnamed_25
Caption: Supplementary Data 9Gene and lncRNA lists and clusters in co-expression network
Genes (194): ACTN2, ADAT1, ADGB, AFDN, ANKRD23, ANKRD26, ARSI, ASB17, ASXL2, BABAM2, BEND6, BPIFA2, BRD8, BRWD1, C1orf185, C5orf34, C6orf120, CAD, CAMK2A, CCDC121, CCDC170, CCDC30, CCER1, CCL26, CCN2, CCNO, CEP43, CEP44, CFAP90, CHODL, CIMAP1D, CNTN5, COG4, CPLANE1, CROCC, CYRIA, CYSLTR2, DCTD, DHX29, DMRTA2, DNAJC21, DNAJC27, DNASE1L1, DROSHA, DYNLRB2, DYNLT2, ERMARD, ERO1B, EXOSC6, FAM120B, FAM133A, FAM228B, FAM53A, FAT2, FBXO4, FLYWCH2, FMR1, FNDC10, FOXD3, GET1, GLRA3, GRHL1, HBZ, HNRNPCL1, HOXA6, HPF1, HSD3B1, IFT172, IL13, IRX1, KCNIP3, KIFAP3, KLC3, KLF11, KLHDC9, KLHL35, KRABD1, KRTAP29-1, LCA5L, LGALS8, LHFPL7, LMBRD2, LPIN1, LRRC10B, MAP7D2, MEIOB, MID2, MLLT11, MOCS2, MOSPD1, MROH2B, MRPS30, MTMR12, MTR, MTREX, MUCL1, MYCBPAP, MYCN, NAALADL1, NAF1, NBPF1, NDUFS4, NDUFV3, NEK1, NIPBL, NPBWR1, NPTX2, NUP155, OR10A7, OR2F1, OR6C74, OSCP1, OXCT1, OXCT2, PABPC5, PAIP1, PAWR, PCDHA3, PCDHA9, PDZD2, PELO, PEX7, PHF10, PLAGL1, PNLDC1, POMT1, POU1F1, PPIL6, PPP1R42, PREB, PRKAA1, PRRT4, PUM2, RAD1, RAD51AP2, RADX, RCOR1, RDH14, RFTN2, RICTOR, RIMOC1, RIMS1, RPL37, RPS4Y2, RYR1, SAP30, SAXO5, SEC14L6, SEC61A2, SH3RF1, SIM1, SLC25A14, SLC38A9, SLC45A1, SLC5A6, SLC6A15, SLITRK4, SMKR1, SNX18, SPACA9, SPCS3, SPEF2, STXBP1, SUB1, TAF1B, TAF1C, TBP, TBX18, TCFL5, TGM1, THRA, TMA16, TMEM214, TMEM231, TMEM267, TMEM31, TOX2, TRAPPC12, TRIM39-RPP21, TRMT61B, TSPYL2, TSPYL4, TTC32, TTC33, UBE2U, ULBP1, VSTM2A, WDR35, WDR70, WWP2, ZBED8, ZBTB35, ZFR, ZNF497

Column: ncomms14421-s10.xlsx-Cluster11-15-Unnamed_33
Caption: Supplementary Data 9Gene and lncRNA lists and clusters in co-expression network
Genes (330): AAMDC, ADA, ADAM15, ADAR, ADRA1D, AHR, AKAP9, ALMS1, ALPI, ALS2CL, ANAPC15, ANKIB1, ANO8, ARAP1, ARF4, ARFGAP3, ARHGEF11, ARL1, ARNT, ARRB1, ART1, ASH1L, ATG16L2, ATP6V1H, BLVRA, BLZF1, BOLA1, BPNT2, BTNL8, C10orf71, CA2, CACNA1E, CACYBP, CAPN5, CASK, CCDC107, CCDC149, CCDC93, CCL15, CCT3, CCT7, CD22, CDK6, CERS2, CFAP141, CGB1, CGB8, CHCHD7, CHTOP, CKS1B, CLCNKA, CLIC2, CLK2, CLNS1A, CLPB, CNBD1, COP1, CPNE3, CREB3L4, CRTC2, CYP11A1, CYP21A2, DAP3, DCST2, DENND4B, DGAT2, DGUOK, DHRS11, DIRAS1, DIRAS2, DKK4, DOC2B, DPM3, DUSP11, ECEL1, EDEM3, EDF1, EEF1A2, EFHD1, EFNA3, EFNA4, EGR4, ENSA, ETV3, ETV3L, FAM133B, FAM168A, FAM20C, FBXW10, FBXW10B, FBXW5, FCHSD2, FDPS, FGD1, FHDC1, FKBP5, FLAD1, GABRB3, GAL, GALNT14, GATAD2B, GBA1, GBP2, GDPD5, GFPT1, GLI4, GOLGA3, GOLPH3L, GON4L, GORAB, GPATCH4, GPC1, GPSM1, GUCY2F, HAX1, HCN3, HCN4, HIGD2A, HMGB3, HSPA4L, IL6R, ILF2, IMP4, IMPA2, INPPL1, INSYN1, INTS3, INTS4, IQCE, IQGAP3, ISG20L2, JTB, KCTD21, KIAA0040, KIF21B, KLHL30, KRIT1, KRTCAP2, KYAT1, LAMTOR2, LIG3, LINGO4, LMNA, LONRF1, LRTOMT, LTAP1, LYN, LYSMD1, MAGED2, MAGIX, MAP3K2, MEF2D, MEI4, METTL25B, MINDY4, MMP27, MRPL15, MRPL19, MRPL24, MRPL30, MRPS14, MRPS21, MRPS5, MSTO1, MTX1, MYH1, MYH4, MZT2A, MZT2B, NAXE, NCAM1, NELL1, NEU3, NIFK, NLN, NLRP9, NQO1, NRXN2, NT5C1A, NTF4, OAZ3, OBP2A, OPN3, OPRK1, P2RX6, P2RY2, P2RY6, PAG1, PBXIP1, PCMTD1, PDE4C, PEX1, PHLDB3, PHPT1, PI4KB, PLAAT2, PLD6, PLEC, PMF1, PMF1-BGLAP, PMVK, PNLIPRP3, POGZ, PPP1R11, PPP2R2C, PRADC1, PRKAB2, PRPF3, PRRC1, PRRX1, PRSS56, PRUNE1, PSCA, PSMA2, PSMD4, PTP4A3, PTRH2, PUS3, PYGO2, RAB11FIP5, RAB13, RAB18, RAP1GAP, RASAL1, RB1CC1, RBM47, RBM48, RDH13, REX1BD, RGS20, RIT1, RNF169, RPL39L, RPP25, RPRD2, RPS27, RUSC1, S100A16, S100A2, SACK1G, SBSPON, SCAMP3, SCFD2, SCNM1, SCUBE1, SCYL3, SDCBP, SDK1, SETDB1, SHC1, SHE, SIMC1, SLC16A14, SLC22A12, SLC22A4, SLC25A18, SLC25A44, SLC30A5, SLC35F3, SLC39A1, SLC9A3, SMIM43, SMYD3, SMYD5, SNAPIN, SNCG, SNX13, SNX27, SOCS7, SOWAHC, SPCS2, SPR, SPRR2D, SSR2, STAM2, STAMBP, STAR, STARD10, SULT1C2, SUSD3, TBC1D14, TCAF2, TDRD10, TENM2, TFAP2C, TGM4, THAP12, THOC3, TMEM131, TMEM221, TMEM52, TOX, TPM3, TPRKB, TRMT9B, TRPC3, TSKU, TSPAN13, TUBA3D, TXNDC9, UBAP2L, UBE2Q1, UBE3A, UBQLN4, UGGT1, UGT2A1, UGT2A3, UQCC5, USP35, UVRAG, VPS37A, VPS72, VSTM2L, WDR13, WDR33, WDR44, WNT11, WT1, XBP1, XRRA1, YY1AP1, ZBTB7B, ZMYND19, ZNF318, ZNF354A, ZNF398, ZNF436, ZNF622, ZNF687, ZNF704

Column: ncomms14421-s10.xlsx-Cluster11-15-Unnamed_36
Caption: Supplementary Data 9Gene and lncRNA lists and clusters in co-expression network
Genes (8): AKAP9, ARAP1, ASH1L, GABRB3, HCN4, KIF21B, PLEC, SETDB1

Column: ncomms14421-s10.xlsx-Cluster16-20-Unnamed_1
Caption: Supplementary Data 9Gene and lncRNA lists and clusters in co-expression network
Genes (38): ALOX12, ARL13A, ASB3, C17orf78, C1QL3, CACNG1, CRYBA1, ERICH6B, FAR2, GJA9, GLIPR1L1, GRIN3B, IMPG1, KCNJ13, KCNRG, KCNS2, KCTD4, LPP, MATN1, MFRP, NUTM2F, NUTM2G, OR2A1, OR2A14, PIANP, PRB1, PROX2, PRR29, R3HDML, RXFP4, SCRG1, SEPTIN4, SERPINE3, SH2D7, SLC35G6, STK38L, STPG3, TUBB6

Column: ncomms14421-s10.xlsx-Cluster16-20-Unnamed_9
Caption: Supplementary Data 9Gene and lncRNA lists and clusters in co-expression network
Genes (387): AACS, AAMP, AAR2, ABCF1, ABHD12, ABT1, ACOT8, ACTB, ADCK2, ADISSP, ADPRS, AFG2B, AKR1C3, ANP32A, AP2S1, AP4E1, AP5Z1, ARMC7, ARPC3, ATE1, ATF4, ATG101, ATL2, ATP1B3, ATP6V0B, AVL9, BAG6, BCAS2, BCCIP, BLMH, BLOC1S6, BLTP3A, BMS1, BRAP, BZW2, C12orf43, C2orf68, CAPN15, CAPZA1, CC2D1B, CCDC117, CCDC167, CCDC59, CCDC86, CCNYL1, CCT4, CCT5, CCT6A, CCZ1B, CDK5R1, CDK5RAP1, CDKN3, CDPF1, CEBPZ, CHCHD2, CHMP2B, CLN6, CMSS1, CNKSR2, CNPY2, COA1, COA7, COASY, COIL, COMMD4, CRKL, CRNKL1, CSDE1, CSNK1D, CSRNP2, CUL7, DCAF1, DCTN2, DCUN1D5, DDX18, DDX54, DGCR8, DHX30, DHX37, DHX57, DIABLO, DNAAF5, DNAJC8, DNTTIP1, DPY30, DRG1, DUSP14, DUT, DYNLRB1, ECE2, EEF1E1, EIF2S2, EIF2S3, EIF2S3B, EIF3A, EIF3B, EIF6, ELMO2, ELOVL1, EMC4, EMC7, ENOPH1, ERCC3, ESF1, ESS2, FAM222B, FARS2, FARSB, FASTKD4, FASTKD5, FBXL18, FBXO22, FBXW8, FKBP1A, FKBPL, FLOT1, FOXA2, FUNDC1, GABPB1, GGCT, GID8, GLRX3, GMEB2, GNA12, GNAI3, GNB5, GPANK1, GPATCH3, GPD1L, GPN3, GSS, GTF2A2, GTPBP2, HACD3, HEATR6, HEY1, HM13, HNRNPC, HNRNPLL, HSP90AB1, HSPA13, HTRA2, IDH3B, IP6K1, ITGAE, ITPA, KMT5A, KPNA1, KRR1, KTI12, L3MBTL2, LEMD2, LEO1, LRPPRC, LRRC41, LRRC42, LSM12, LSM5, LYSMD4, MANBAL, MAT2A, MEA1, MED19, MED20, MED24, MESD, METAP2, METTL1, METTL2A, MFAP1, MIEF1, MIER3, MIF, MOCS3, MOV10, MPHOSPH10, MRM2, MRPL14, MRPL3, MRPL45, MRPS11, MRPS18B, MRPS23, MRPS26, MSH6, MTA3, MTCH1, MTIF2, NAA15, NAT9, NDRG3, NECAB3, NFU1, NGRN, NIP7, NIPA2, NKIRAS2, NLK, NME1, NME6, NOC4L, NOL11, NOL12, NOL7, NONO, NOP10, NPLOC4, NR2C2AP, NRAS, NSFL1C, NSMCE4A, NSUN4, NUCLEOLIN, NXT1, OSBPL2, PA2G4, PARS2, PBDC1, PCGF1, PDRG1, PDZD11, PES1, PET117, PFDN6, PHB1, PHF1, PIP4K2C, PJA1, PNO1, PNPT1, POLDIP3, POLG, POLR1A, POLR1B, POLR1F, POLR1H, POLR3F, PPHLN1, PPIB, PPP1R14B, PRDX1, PRKAB1, PRKAG1, PRKAR2A, PRR13, PRRC2A, PSMA4, PSMA5, PSMD11, PSMD14, PSMD6, PSME3, PSMG3, PTPN1, PUS1, PUSL1, PYM1, QRICH1, RAB11A, RAB35, RAB3GAP1, RAB5C, RAB5IF, RABGGTB, RAD18, RALA, RBM10, RBM12, RBM15B, RBM19, RFT1, RNF114, RNF2, RNF216, RNF25, RPAP3, RPL27, RPS18, RPS19BP1, RRP36, RTCB, RXYLT1, SARS2, SART3, SDF2, SEC11A, SFXN4, SGK3, SHLD3, SIKE1, SIRAL1, SLC19A2, SLC25A17, SLC25A3, SLC25A39, SLC26A11, SMARCE1, SMN1, SMN2, SMS, SMUG1, SNF8, SNRNP35, SNRPA, SNRPC, SNRPD3, SNU13, SNX5, SNX8, SPCS1, SPSB2, SRM, SRP14, SRRD, SRSF1, SSB, STARD3, STARD3NL, STARD7, STRIP1, SUPT4H1, TAOK1, TCOF1, TFPT, THAP7, THUMPD2, TIMCC, TIMM13, TIMMDC1, TLCD1, TM2D3, TMED4, TMEM120B, TMEM69, TMX2, TNRC18, TOMM6, TRABD, TRIP12, TRMT10C, TRMT2A, TRMU, TSN, TTC27, TUBGCP2, TUBGCP4, TXLNG, TXNDC12, U2AF2, UBE2L3, UBE2N, UBE2NL, UBL7, UMPS, UNC45A, UQCRH, USP19, USP3, UTP18, UTP6, UXS1, VPS11, VPS25, VPS33A, VPS33B, VPS52, WARS2, WDR12, WDR3, WDR46, WDR77, WDR82, WRNIP1, WSB2, XPOT, XYLT2, YIPF3, YKT6, ZBTB9, ZFP64, ZFP69B, ZNF133, ZNF207, ZNF697, ZNF76, ZNHIT3, ZSCAN2

Column: ncomms14421-s10.xlsx-Cluster16-20-Unnamed_17
Caption: Supplementary Data 9Gene and lncRNA lists and clusters in co-expression network
Genes (277): ABCD2, ACAP1, ADGRE1, AGAP2, AKAP13, ALDH1A3, ANKRD44, AOAH, ARHGAP15, ARHGAP25, ARHGAP30, ARHGAP31, ARHGAP9, ARHGEF6, ARRDC5, ASB2, ATP2A3, AXL, BANK1, BCL11B, BIN2, BLK, BTLA, C11orf21, C16orf54, CAMK4, CARMIL2, CCL19, CCL21, CCL5, CCN5, CCR2, CCR4, CCR5, CCR7, CD163, CD180, CD2, CD200R1, CD226, CD247, CD27, CD3E, CD3G, CD40LG, CD48, CD5, CD6, CD79A, CD79B, CD8A, CD96, CDHR1, CEACAM21, CELF2, CIBAR2, CIITA, CLEC10A, CLEC12A, CLEC12B, CLEC17A, CLEC2D, CLEC4A, CLEC4C, CLEC9A, CLNK, CNOT6L, CNR2, CORO1A, CPNE5, CR1, CRTAM, CSF2RB, CST7, CTSW, CXCR3, CXCR6, CYSLTR1, DAPP1, DGKA, DOCK8, DPEP2, DTHD1, EMILIN1, EOMES, ETS1, EVI2B, FAM78A, FASLG, FCER2, FCMR, FCRL1, FCRL2, FCRL3, FCRL5, FCRL6, FGD2, FGL2, FLI1, FLT3, FRMD4B, FYB1, FYN, GAB3, GAPT, GATA3, GBP1, GBP4, GIMAP1, GIMAP2, GIMAP4, GIMAP5, GIMAP6, GIMAP8, GNG2, GNGT2, GPR132, GPR174, GPR18, GPR55, GPR65, GSN, GZMA, GZMK, GZMM, HCLS1, HIC1, HLA-DPB1, HLA-DRB1, HLA-E, IGLL5, IKZF1, IKZF3, IL10RA, IL16, IL18RAP, IL1R1, IL21R, IL2RB, IL2RG, IL7R, INPP5D, IPCEF1, IRAG2, IRF4, IRF8, ITGA4, ITK, ITPKB, JAK2, JAK3, JAML, KCNA3, KCNJ10, KLRB1, KLRC3, KLRC4, KLRC4-KLRK1, KLRD1, KLRK1, LAT, LAX1, LCK, LILRA1, LILRA2, LILRA4, LILRB1, LMO2, LPAR5, LRRC70, LRRK1, LTA, LTB, LY9, MAL, MAP4K1, MPEG1, MS4A1, MS4A4E, MS4A6A, MYO1F, MZB1, NCR3, NFAM1, NIBAN3, NPNT, NRROS, P2RY13, P2RY14, PATL2, PAX5, PDCD1LG2, PDE8B, PIK3CD, PLCB2, PRF1, PRKCB, PRKCH, PSTPIP1, PTGER2, PTK2B, PTPN22, PTPRC, PVRIG, PYHIN1, RASAL3, RASGRP1, RCSD1, RGS18, RIPK3, RIPOR2, RNF135, ROBO4, RUNX3, S1PR4, SAMD3, SASH3, SCIMP, SCML4, SELL, SELP, SELPLG, SEPTIN1, SH2D1A, SIDT1, SIGLEC1, SIGLEC10, SIGLEC6, SIGLEC7, SIRPG, SIT1, SLA2, SLAMF1, SLAMF6, SLC12A3, SLC24A4, SLC4A10, SLC8A1, SLC9A9, SLFN12L, SNAI3, SNX20, SP140, SPIB, SPN, SPOCK2, STAP1, STAT4, TBC1D9, TBX21, TENT5C, TESPA1, THEMIS, TIFAB, TIMD4, TIPE2, TLE4, TLR10, TLR4, TMC8, TRAF3IP3, TRAT1, TRIM22, TSPYL5, TTC16, TTC24, TXK, UBASH3A, WDFY3, WDFY4, XCL2, ZAP70, ZBP1, ZBTB32, ZEB2, ZNF276, ZNF831

Column: ncomms14421-s10.xlsx-Cluster16-20-Unnamed_20
Caption: Supplementary Data 9Gene and lncRNA lists and clusters in co-expression network
Genes (5): AKAP13, FLT3, JAK2, JAK3, WDFY4

Column: ncomms14421-s10.xlsx-Cluster16-20-Unnamed_25
Caption: Supplementary Data 9Gene and lncRNA lists and clusters in co-expression network
Genes (64): C18orf63, C1orf146, C1orf94, CACNG2, CACNG3, CACNG7, CD300LD, CRYGB, DAOA, DCD, DEFB104A, DEFB113, DEFB119, DEFB123, DEFB129, DEFB4B, FRG2C, FUT9, GFRA4, GJD2, GOLGA6L1, GOLGA6L2, GOLGA6L6, IL20, KERA, KLK5, KRT33A, KRT33B, KRT71, KRT9, LCE2A, LEUTX, LMO1, LRRC72, MBD3L3, MBD3L4, MBD3L5, NUTM1, OCSTAMP, OR4N2, OR5K4, OR9Q1, OTOP2, PATE1, PDYN, PGLYRP3, PNPLA5, PRAMEF1, PROP1, PRR9, SCN10A, SERPINB13, SLC17A6, SMIM23, SPAM1, SPMIP7, TAAR2, TRIM42, USP17L15, USP29, VWC2, WFDC5, WFDC9, ZIM3

Column: ncomms14421-s10.xlsx-Cluster16-20-Unnamed_33
Caption: Supplementary Data 9Gene and lncRNA lists and clusters in co-expression network
Genes (46): ACSBG2, ALG14, ARHGAP17, CREB5, CT45A2, CT45A5, DEFB115, DSG3, ERVV-1, FABP6, FGF4, FILIP1, HPCA, IL31RA, KCNC1, KRTAP19-7, MYH8, NXF2, NXF2B, OR56A1, OR56B4, OR6V1, OR8B12, OR8B2, OR8B3, OR8D1, OR8D2, PGPEP1L, PLAC1, RGS21, RNF40, SEMA3G, SLC2A14, SLC4A11, SLC5A11, SPATA31E1, SPINK6, ST8SIA3, STUM, SYCE1, TAB3, TAF4B, TXLNB, XAGE1A, XAGE1B, XIRP2

Column: ncomms14421-s10.xlsx-Cluster21-25-Unnamed_1
Caption: Supplementary Data 9Gene and lncRNA lists and clusters in co-expression network
Genes (99): AADACL2, ADTRP, ALOX12B, ANKRD18B, ANXA4, ARHGAP26, ARHGEF38, BCAN, BCL2L15, BPIFB1, C19orf33, C1QTNF8, C9orf152, CA4, CABP1, CALHM3, CD70, CDH17, CDSN, CDX1, CEACAM5, CHURC1-FNTB, COXFA4L2, CPB1, CRACR2B, CRISP1, CRISP3, CYP26C1, DCST1, DMP1, DRC3, DSPP, ERN2, FAM3D, FSCN2, FUT2, GALNT12, GALNT5, GFI1B, GRM7, H3-4, INSRR, IQCF5, KCNK5, KLF5, KLHL33, KLK1, KRT4, LGALS7, LGALS7B, LRFN5, MAP4K5, MC5R, MMEL1, MUC1, MUC17, MUC19, MUC5AC, MUC5B, MYB, NOX1, ODAD1, OR10A2, OR2AG1, OR2D3, PBOV1, PCDHGB1, PDS5B, PIGR, PKMYT1, PLA2G10, PNMT, PPP1R1B, PPP3R2, PROB1, PRSS33, PRSS58, PSORS1C2, PYDC1, RNASE12, RTBDN, S100A1, SI, SIGLEC15, SLC14A1, SLC6A20, SLC6A7, SMIM2, SPACA4, SPDEF, TBC1D3B, TC2N, TFF3, TMEM253, TRIM72, UCN3, VAX1, VILL, ZG16B

Column: ncomms14421-s10.xlsx-Cluster21-25-Unnamed_9
Caption: Supplementary Data 9Gene and lncRNA lists and clusters in co-expression network
Genes (281): ABCB10, ACBD3, ACBD6, ACP1, ADIPOR1, ADSS2, AGAP3, AGPAT1, AHCTF1, AIDA, ALG13, ALG6, ALS2, AMZ2, ANGEL2, ANKRD39, AP5B1, APH1A, ARF1, ARFGEF2, ARID4B, ARPC5, ARV1, ATG4D, ATP2B4, ATP5F1C, ATP6AP1, B3GALNT2, BCAP31, BCAR1, BEX3, BPGM, BRCC3, BROX, C1GALT1C1, C1orf198, C1orf35, C5orf58, C6orf89, CCNQ, CCSAP, CD46, CDC42BPA, CDC73, CENPL, CEP170, CEP350, CHML, CIART, CLCC1, CLN3, CNIH4, COA6, COG2, COPS8, COQ10B, COX14, COX20, COX8A, CRY1, CSTB, CUL4B, CUTA, CYB5R1, DEDD, DEGS1, DESI2, DKC1, DNAH14, DNAJC6, DRAP1, DSTYK, DUSP23, DYNLT3, DYRK3, EEA1, EGLN1, EIF2D, ELAVL1, EMD, ENAH, ENOX2, EOLA1, EOLA2, EPRS1, ESYT2, EXOC8, EXOSC5, FAM199X, FAM20B, FAM220A, FAM50A, FBXO27, FBXO28, FITM2, FN3KRP, FSAF1, FUNDC2, FZD6, GDI1, GGPS1, GLRX2, GLTP, GNPAT, GPATCH2, GPC3, H3-3A, HAUS7, HEATR1, HNRNPH2, HNRNPU, HNRNPUL2, HPCAL1, HPS4, HTATSF1, IARS2, IDH3G, IFT54, INTS7, IPO9, IRF2BP2, IVNS1ABP, KCTD3, KIF16B, KLHL12, KLHL7, LAGE3, LAMTOR5, LBR, LPGAT1, LYPLAL1, MAP3K10, MAP3K21, MAST2, MCTS1, METTL13, METTL18, MFF, MIEN1, MMGT1, MORF4L2, MPC2, MRPL55, MRPS33, NAA10, NDUFA1, NEK2, NENF, NHLRC1, NKAP, NSL1, NTPCR, NUP133, NVL, OCRL, ODR4, OPTN, PACC1, PARP1, PAXIP1, PDE6D, PFDN2, PGP, PHF6, PIGC, PIGT, PNKD, PPP1R15B, PPP2R5A, PRCC, PRPS1, PRRC2C, PSMD10, PTGFRN, PTTG1IP, PWWP2B, PYCR2, RAB1A, RAB3GAP2, RAB4A, RAB5B, RABIF, RBBP5, RBM34, RBM41, RBMX2, RETREG2, RHEB, RHOT1, RNASE1, RNF113A, RO60, RPS6KC1, RRP15, RTL8A, RTL8C, RTN3, SDCCAG8, SDE2, SDHC, SFT2D2, SFT2D3, SH3BP5L, SLC25A5, SLC25A53, SLC50A1, SLC9A6, SMYD2, SNAP47, SNRNP25, SNRPE, SNX15, SPRTN, SRP9, STEEP1, STK26, STMND1, STX6, SUCO, SWT1, TAF13, TAF1A, TAF5L, TARBP1, TBCE, TCEAL1, TCEAL8, TCEAL9, TEX46, TFB2M, THAP8, THOC2, TIMM17A, TIPRL, TMCO1, TMED2, TMEM164, TMEM183A, TMEM198, TMEM60, TMEM81, TOMM20, TOR1AIP2, TOR3A, TPR, TRAF5, TRIM11, TRMT1L, TSNAX, TTC13, TUBA4A, UBE2A, UBL4A, UCHL5, UHMK1, UNC119, UQCC4, URB2, USF1, UTP14A, UTP25, VAMP4, VBP1, VEGFB, VMA21, WDR26, WDSUB1, XIAP, XPR1, YIPF6, YJEFN3, YOD1, ZBED11, ZBTB37, ZDHHC5, ZDHHC9, ZFP91, ZNF449, ZNF669, ZNF672, ZNF692

Column: ncomms14421-s10.xlsx-Cluster21-25-Unnamed_17
Caption: Supplementary Data 9Gene and lncRNA lists and clusters in co-expression network
Genes (83): ACSM4, AMBN, ANKFN1, ANKRD1, ANKRD42, APOBEC4, ARHGAP44, BARX1, CACNB4, CCDC54, CD209, CTSB, CYTL1, DEFB103A, DEFB103B, F13A1, FGF2, FRG2, FRG2B, GAP43, GLUL, GOLGA8F, GOLGA8G, HFM1, HTR3C, IL31, KCNA10, KCNK9, KCNU1, KIF17, KRT12, KRTAP11-1, KRTAP2-3, KRTAP8-1, LGI3, LIPK, LRRC38, LSP1, MFAP5, MGAT4C, MMP20, MMP3, MRNIP, MS4A6E, MYF6, MYO5A, NCF2, NKD1, NLRP10, NRG4, NT5C1B, OLFM3, OR10J1, OR1L1, OR1L6, OR2AT4, OR4F17, OR52E4, PAGE4, PEAK3, PLB1, PRSS54, PSG4, PSG9, REG1A, REG3A, RGSL1, RHBG, RXRG, SERPINB7, SLC12A1, SLC6A2, SLC7A14, SLCO5A1, SPAG11B, SPMIP3, SPMIP9, TAS2R16, TEX35, WNT9B, XKR3, ZNF385D, ZNF648

Column: ncomms14421-s10.xlsx-Cluster21-25-Unnamed_25
Caption: Supplementary Data 9Gene and lncRNA lists and clusters in co-expression network
Genes (83): ACVR2B, ADAMTS9, ADCYAP1, AJAP1, APOM, ARSB, BARHL2, BTN1A1, CAAP1, CADPS, CDRT4, CELA3A, CPVL, DCAF12L1, DCHS2, DENND2A, DLK1, DNAJB1, DPP10, DUSP9, ELMO1, EYA4, FABP2, FBN3, FOXO1, GABRG2, GJB6, GPR75-ASB3, GREB1, GRIK3, GXYLT2, IFT122, IGF2BP2, IL36G, KLHL14, LCN1, LGR5, LRIG3, LRRTM4, LRTM1, MARCHF11, MEIS1, MMP16, MMP17, MUC15, MYO1G, NAIF1, NDN, NKX3-2, NT5DC2, OPRD1, OR13A1, PAPOLB, PDZRN3, PIP5K1B, PLPPR1, PLSCR5, PPP1R3A, PRTG, PSTK, RADIL, REEP2, RPS6, SAXO2, SCGB1D4, SGCZ, SIGMAR1, SP8, SPATA31H1, SPINK4, SRARP, SRGAP3, ST18, TBX1, TEX15, TMEM178A, TMEM245, TNFRSF19, TNNI2, TRO, TSPAN18, VIT, ZSCAN23

Column: ncomms14421-s10.xlsx-Cluster21-25-Unnamed_33
Caption: Supplementary Data 9Gene and lncRNA lists and clusters in co-expression network
Genes (174): ABCA9, ABI3BP, ACKR4, ADAMTS2, ADAMTSL2, ADGRB3, ADRA2A, AEBP1, ALLC, AMPD1, AQP1, ARHGAP24, ASPN, BGN, BHLHE22, BLID, BMP5, BMX, C10orf90, C1QTNF1, C1QTNF7, C7, CCBE1, CCDC146, CCDC3, CCDC89, CHRM2, CLDN10, CNRIP1, CNTN4, CPXM2, CRISPLD2, CXCL12, DACT3, DCN, DPT, EFCC1, ENG, EPCIP, EPHA3, FAM163B, FAM180A, FBLN5, FMO2, FOXF1, FXYD6, GABRP, GALNT15, GALNT16, GALNT17, GAS1, GDF6, GEM, GGT5, GLIS1, GLP2R, GNA14, GPM6A, GRAP, GRAP2, GRAPL, GRM6, GSTM5, HAND2, HHIP, HMGCLL1, HOXB4, HTR2B, HTR7, IGFBP7, IGLON5, IL23R, IL33R, IL5RA, INMT, ITGA9, JAM2, JCHAIN, KAZN, KCNAB1, KCNK6, KIAA0825, KIF26A, KLF8, KRT5, LAMA2, LAMC3, LBH, LDB2, LIFR, LRRN3, LRRN4, LUM, MAMDC2, MAPK10, MEGF6, MFAP4, MMRN1, MXRA5, MYO10, NDNF, NFASC, NGF, NMUR1, NPAP1, OLFM1, OMG, P4HA3, PAMR1, PCBP3, PCDHGA12, PCDHGC3, PDGFRA, PDZD4, PDZRN4, PEAR1, PHACTR3, PKHD1, PLA2G5, PLCXD3, PLPP4, PLXNA4, PNMA8B, PODN, PRCD, PRELP, PTGDR, PTGIR, PTGIS, PTPRN2, RBMS3, RCN3, RD3L, RGS11, RORB, RSPO2, RSPO3, SCN7A, SEPTIN4, SGCA, SHISA3, SHISAL1, SLC26A5, SMIM9, SPATA18, SPNS2, SRL, SRPX, SSC5D, ST6GAL2, ST6GALNAC3, ST8SIA6, STMN2, SVEP1, SYNPO2, SYTL5, TBX20, TCF21, TECTA, TMEM100, TMEM132E, TMEM204, TMEM26, TNXB, TRIM61, TSHZ3, TSPAN11, UNC5C, VIPR2, WFDC1, ZDHHC15, ZFPM2, ZNF154, ZNF521

Column: ncomms14421-s10.xlsx-Cluster21-25-Unnamed_36
Caption: Supplementary Data 9Gene and lncRNA lists and clusters in co-expression network
Genes (6): CNRIP1, GALNT17, KAZN, PTPRN2, ZFPM2, ZNF521

Column: ncomms14421-s10.xlsx-Cluster26-30-Unnamed_1
Caption: Supplementary Data 9Gene and lncRNA lists and clusters in co-expression network
Genes (107): ADAM8, ADGRG3, ALDH1L2, ALOX5AP, AMZ1, ANKRD33, APOBEC3A, APOBR, ASAH2B, BCL2A1, C5AR1, CACNA2D4, CARD14, CCL18, CCL7, CD300E, CD300LB, CD52, CDR2L, CEBPE, CFAP58, CLDN11, CLEC5A, COL5A3, COLGALT2, CXCL3, CXCL5, CXCL8, DCAF4L1, DCK, DCSTAMP, DPYSL4, DUSP4, FABP12, FABP4, FCAR, FDCSP, FGFR1, FGR, FPR2, GCM1, GNA15, GREM1, GRSF1, H1-1, HECW1, HID1, HTR3A, HTR3B, ITGAX, ITGB6, JAKMIP3, LAMP3, LAPTM5, LDLRAD1, LILRA6, LIPN, LMTK1, LPAR1, LRP8, LSP1, MARCHF10, MCEMP1, MMP19, MMP8, MMP9, MOB1B, MSC, MTNR1A, MXD1, NETO1, ODAM, OLR1, OSCAR, OSM, PADI2, PADI4, PDPN, PHACTR1, PLA2G6, PLAUR, PPBP, PRAM1, PROK2, RETN, RUFY3, SERPINB2, SLA, SLAMF9, SLC11A1, SLC16A6, SLC2A3, SLC43A2, SLC7A5, SMIM3, SMPX, SOCS3, SPACA5, SPMIP6, SPOCD1, SRGN, SRY, THBD, TREM1, TTLL4, UTP3, WNT5A

Column: ncomms14421-s10.xlsx-Cluster26-30-Unnamed_9
Caption: Supplementary Data 9Gene and lncRNA lists and clusters in co-expression network
Genes (215): ADCK5, AGO2, AIMP2, ARFGEF1, ARMC1, ATAD2, ATP6V0E1, ATP6V1C1, AZIN1, BNIP1, BOD1, BOP1, BRAT1, C1orf216, C8orf33, C8orf76, CDV3, CHMP4C, CHRAC1, CLINT1, COMMD5, COPS5, COX6C, CPQ, CPSF1, CTNNA1, CYB561D2, CYC1, CYFIP1, DCAF13, DDX3X, DDX56, DERL1, DGAT1, DHX34, DPY19L4, EBAG9, EEF1D, EFR3A, EIF2AK1, EIF3E, EIF3H, ELOC, EMC2, ENPP2, ENY2, ERICH5, EXOSC4, FAM110B, FAM91A1, FASTKD3, FBXL6, FNIP1, FNTA, GFUS, GPAA1, GRINA, GRWD1, GSDMD, HCCS, HGH1, HNRNPAB, HRAS, HSF1, HSPA4, HSPA9, HUS1, ICE1, IMPA1, INTS8, IRAK2, LACTB2, LANCL2, LRATD2, LRP12, LRRC14, LYPLA1, MAF1, MAL2, MALSU1, MAPK6, MED10, MED30, MROH1, MRPL13, MRPS17, MRPS24, MRPS28, MTDH, MTERF3, MTFR1, MTRR, NBN, NCOA2, NDUFAF6, NDUFB9, NHP2, NOP16, NRBP2, NSMAF, NSMCE2, NSUN2, NTAQ1, NUDCD1, NUP42, OPLAH, OSGIN2, OTUD6B, PARP10, PEX2, PHF20L1, PLEKHF2, PMS2, POLR1G, POLR2F, POLR2K, POP1, PPP1R16A, PRELID1, PRKDC, PTDSS1, PTK2, PUF60, PVR, PYCR3, RAB24, RAB2A, RAD21, RBM12B, RECQL4, RIOX2, RMDN1, RMND5B, RNF139, RNF19A, RPL30, RPL8, RPS20, RRS1, SACK1H, SCLY, SCRIB, SDC2, SHARPIN, SKP1, SLC25A32, SLC52A2, SNTB1, SNX16, SPIDR, SPSB1, SRA1, STAU2, STK3, STOML1, SUN1, TAF2, TAF9, TARS1, TATDN1, TAX1BP1, TBC1D30, TCEA1, TERF1, TGS1, THAP1, THEM6, TIGD5, TMEM64, TMEM65, TMEM68, TMEM70, TOP1MT, TP53INP1, TRAM1, TRAPPC9, TRIM31, TSNARE1, TTC1, TTC23, TYW2, UBE2V2, UBE2W, UBLCP1, UBR5, UBXN2B, UGDH, UQCRB, USP42, UTP23, VCPIP1, VIRMA, VPS13B, VPS28, WASHC5, YTHDF3, YWHAZ, ZBTB10, ZCCHC9, ZFAND1, ZFAND2A, ZFP41, ZFTRAF1, ZHX1, ZMPSTE24, ZNF16, ZNF250, ZNF34, ZNF623, ZNF696, ZNF7, ZNF706, ZNF707, ZNRF2, ZSCAN31

Column: ncomms14421-s10.xlsx-Cluster26-30-Unnamed_17
Caption: Supplementary Data 9Gene and lncRNA lists and clusters in co-expression network
Genes (51): APOBEC3H, BNC2, CEMIP, CIMIP6, CLCA4, CLSTN2, CMA1, CPA3, CTSG, CTSK, DDI1, DIO3, FGF7, GKN1, GPR20, GPR68, GRM5, HDC, HTN3, IQCF6, KRT1, LRRC15, LTBP2, MC2R, MS4A2, NPAS4, NTRK2, OR10A6, OR13C8, OR13F1, OR1K1, OR1L3, OR1L4, OR2H2, OR5C1, PLD4, PODNL1, RSPO1, RUNX1T1, SCGB3A1, SGCD, SLC24A5, SPARCL1, STRA6, TAS1R2, TAS2R40, TEKT3, TGM5, TPSAB1, TPSD1, USP17L2

Column: ncomms14421-s10.xlsx-Cluster26-30-Unnamed_25
Caption: Supplementary Data 9Gene and lncRNA lists and clusters in co-expression network
Genes (58): ACVRL1, ADAP1, AOC1, APH1B, ARID5B, ATP6V0D2, BATF2, BMP7, C1orf116, CA8, CCDC6, CDC42BPG, CRHR2, CTHRC1, DLEU7, DLX6, FAM3B, FANCD2OS, FLRT1, GCSAM, GPR143, KALRN, KLK6, KRTAP10-12, KRTAP10-4, KRTCAP3, LARGE2, LIPI, METTL24, MROH9, MUC3A, NAA38, NEK10, NKX6-2, OR2A12, OR2A2, PDCD1, PHETA2, PLEKHB1, PRDM16, PRELID3A, RABGAP1L, ROM1, RTL1, RTL9, SLC29A2, SLC37A2, SLC6A14, SLC9C1, SMIM22, SPATA12, ST7, STAT1, SYN3, TLE2, TMEM213, TSPEAR, ZSCAN1

Column: ncomms14421-s10.xlsx-Cluster26-30-Unnamed_33
Caption: Supplementary Data 9Gene and lncRNA lists and clusters in co-expression network
Genes (49): ACTL6B, ACTL7A, ANKLE1, C16orf90, CACNA1A, CAPSL, CERS1, CHAT, COL11A2, CRLF1, CSN1S1, ELAVL2, FAM24A, FAM47A, FCRL4, FGF18, FLG, GABRB1, GDF1, GPHA2, GPR25, GYPB, IGDCC4, INS, KCNK16, KCNV2, KRTAP6-1, LCE2C, LCE4A, LYZL1, NEUROG3, NKPD1, NKX1-2, OR2B2, OR5V1, PAX4, PGC, PLPPR5, PRM1, PRM2, PRSS37, RAX2, RETNLB, SFTPB, SLC38A5, SLIT1, SYT4, WFIKKN1, WNT1

Column: ncomms14421-s10.xlsx-Cluster31-35-Unnamed_1
Caption: Supplementary Data 9Gene and lncRNA lists and clusters in co-expression network
Genes (40): ANKRD34B, BPIFC, C5orf47, CCDC177, CHIA, CR1L, DRGX, EPB41L1, ESX1, EYA2, FCRLA, IGFL1, IQCF2, KCNK2, KRT32, LCE1A, LRRC52, LRRC9, NGB, OR51A4, OR52I2, OR5H1, PADI1, PIGY, PSG2, RGS16, RHCG, ROPN1, ROPN1B, SEM1, SERPINB10, SMYD1, SPATA3, SPO11, SPRR1A, SYT7, TNR, TRIM9, WDR87, ZNF385C

Column: ncomms14421-s10.xlsx-Cluster31-35-Unnamed_9
Caption: Supplementary Data 9Gene and lncRNA lists and clusters in co-expression network
Genes (56): ACTRT1, ADGRG4, AFF2, AMOTL1, BRS3, CEP162, CLDN25, CSMD3, CSRP2, CT83, CXXC4, DAND5, DCBLD1, DIO2, DLX2, EMX1, EVPLL, EYA1, FAM153A, FAM181A, FEZF1, FHIT, FSIP1, GLYATL2, GRM8, H1-6, KEL, MAPK4, MAS1L, MB, NAA38, NKAIN2, NUP88, OCA2, OLFML1, OR5B3, OR5I1, OR6C76, PABPC4L, PCDHA1, PCDHB11, PGR, PLEKHH3, PPP1R18, RAB44, RPAIN, RUNX2, RWDD2A, SESN1, SGSM2, SLC1A7, SMYD4, TFAP2B, TMEM207, TNFSF13, USP49

Column: ncomms14421-s10.xlsx-Cluster31-35-Unnamed_17
Caption: Supplementary Data 9Gene and lncRNA lists and clusters in co-expression network
Genes (52): AKAP5, ALX3, APOL4, ASCL1, C10orf67, C1QL1, C22orf31, CELF4, CLIC5, CLMB, COX7A1, ENPP6, FAM180B, FGF12, FMO1, GFAP, GLRB, GPR101, HHAT, HMSD, HS6ST3, IL40, LDHC, LRRC19, LYPD5, MARVELD3, MEP1A, MTMR4, MTNR1B, MYO1D, NEUROD4, OR52K1, OR52K2, OR52M1, OR6C75, PKD1L1, PPP1R3E, PRDM7, PSPH, RHBDL3, RNASE7, SERPINA9, SIVA1, SLC9C2, SPATA31A3, STXBP5L, SYT8, TMEM170B, TMEM174, TP73, TXNDC16, ZBTB8B

Column: ncomms14421-s10.xlsx-Cluster31-35-Unnamed_25
Caption: Supplementary Data 9Gene and lncRNA lists and clusters in co-expression network
Genes (42): CGA, CSF3R, CYP19A1, DEPP1, DUSP26, FKBP1B, FRMD1, GHRH, GIPR, GNG4, GPR119, GPR50, HS6ST2, HSPA6, KRT31, LGALS2, MXRA8, MYO7A, OR2J3, OSTN, PEG3, PIGZ, PINLYP, PLA2G7, PRSS1, REP15, ROBO3, SCN8A, SEPTIN12, SESN3, SNTN, SORCS3, STOX1, TAFA4, TAS2R10, TAS2R46, TRIM6-TRIM34, TUBB1, USP27X, USP50, UTS2R, ZDHHC18

Column: ncomms14421-s10.xlsx-Cluster31-35-Unnamed_33
Caption: Supplementary Data 9Gene and lncRNA lists and clusters in co-expression network
Genes (150): AARS2, AATF, ABCC10, ABL2, ABRAXAS2, ASPM, ATF2, ATF6, ATP5MC1, ATP8B2, ATRIP, ATXN7L3, B4GALT3, BECN1, C19orf25, C6orf47, CAMSAP2, CANX, CAP2, CASC3, CBLL1, CCDC9, CDK5RAP2, CEBPG, COX19, COX6B1, CREM, CSNK2B, CUL2, CUL9, DBF4B, DDX41, DDX42, DUSP12, DYRK2, EIF3D, EIF3K, EIF3M, EIF5B, ELOVL5, FAM177A1, FAM204A, GAS2L1, GGNBP2, GOSR2, HASPIN, HAT1, HDAC5, HGS, HSPBP1, IFT52, KAT2A, KIF5B, KLHL11, L3MBTL1, LIG1, LMAN2, LNPK, LSM14A, MAD2L1BP, MAPK9, MED15, MED29, METTL5, MITD1, MRE11, MRM1, MRPL9, MRPS10, MRPS12, MRPS18A, MRPS9, MTX2, MYBBP1A, NCKAP1, NDUFS2, NFKBIL1, NLE1, NPRL2, NRF1, NSD1, NT5C3B, NUP35, ORC5, OTUD7B, PAK1IP1, PDCD5, PDCL3, PEA15, PIP5K1A, POLR1C, POLR2I, POPDC3, PPOX, PPP2R5D, PRDM4, PRKRIP1, PSENEN, PSMB4, PSMD8, PUS7, RAB10, RAI14, RHPN2, RPL19, RPL7L1, RTF2, SAMM50, SCAMP5, SCRN3, SDHAF4, SF3B4, SLC26A6, SLC38A1, SLMAP, SMG5, SP3, SUPT5H, TAF8, TARS2, TBCB, TFIP11, THEM4, TIMM50, TJAP1, TMEM14C, TRIM33, TSEN34, TSR1, TTF2, TUBG2, TUFT1, UBA2, UCK2, VAPA, VARS1, VPS16, VPS26C, VRK1, VRK2, YIPF5, ZBTB2, ZGRF1, ZNF12, ZNF335, ZNF343, ZNF530, ZNF786, ZNF787, ZZZ3

Column: ncomms14421-s10.xlsx-Cluster36-40-Unnamed_1
Caption: Supplementary Data 9Gene and lncRNA lists and clusters in co-expression network
Genes (137): ABI3, ADA2, ADAP2, ADCY7, AIF1, AKNA, ARHGAP4, ARHGDIB, BASP1, BTK, C19orf38, C1QA, C1QB, C1QC, C1orf162, C3AR1, CCR1, CD300A, CD300C, CD300LF, CD33, CD37, CD53, CD68, CD72, CD74, CD84, CD86, CFD, CLEC4E, CLEC7A, CMKLR1, COTL1, CSF1R, CTSZ, CYBB, DDX60L, DEF6, DOCK11, DOCK2, DOK2, DSE, EVI2A, FCGR3A, FCGR3B, FCN1, FMNL1, FOLR2, FPR1, FPR3, GMFG, GPR82, GPSM3, GRIN3A, HAVCR2, HCK, HCST, HDAC9, HK3, HLA-DMB, HLA-DOA, HLA-DPA1, HLA-DRA, HMOX1, IGSF6, IL12RB1, KCNE1, KLHL6, LCP2, LGMN, LILRA5, LILRB2, LILRB3, LILRB4, LPXN, LRRC25, LST1, LY86, LYL1, MARCHF1, MEFV, MMP25, MNDA, MRO, MS4A4A, MS4A7, MSR1, MYBPC3, NCF1, NCF4, NCKAP1L, NLRC4, NRP2, P2RX1, PARVG, PDE1B, PIK3R5, PILRA, PLA2G15, PLEK, PLEKHA2, PTCRA, PTPN7, RAC2, RASGRP4, RILPL2, RNASE6, RUBCNL, SAMD9L, SAMHD1, SAMSN1, SH3BGRL, SIGLEC5, SIGLEC9, SLC15A3, SLC31A2, SLC7A7, SLC7A8, SPI1, ST8SIA4, STAB1, STK10, STX11, SYK, TASL, TFEC, THEMIS2, TIMP1, TLR8, TNFRSF1B, TNFSF13B, TNFSF8, TYROBP, VAV1, VSIG4, VSIR, WAS

Column: ncomms14421-s10.xlsx-Cluster36-40-Unnamed_9
Caption: Supplementary Data 9Gene and lncRNA lists and clusters in co-expression network
Genes (30): ADAMTS17, ANKRD33B, CFB, CORO2B, DEFB107B, EVX1, FAM216B, FOXL2, GHSR, GP5, KRT39, KRTAP1-3, KRTAP17-1, KRTAP4-8, MCF2L2, MRGPRD, MRGPRX4, OR2T4, OR4K17, OR51A7, OR52N2, PHEX, PHKG1, PRY, PRY2, TAS2R39, TMEM190, TRPA1, VSIG8, WNT16

Column: ncomms14421-s10.xlsx-Cluster36-40-Unnamed_17
Caption: Supplementary Data 9Gene and lncRNA lists and clusters in co-expression network
Genes (33): ACHE, AK8, ALPK1, ATP10B, C2CD4A, C6orf52, CEP72, CRYGS, DLL1, DUOX2, DUOXA2, EFCAB13, GLIPR1L2, HRH4, HTR4, KCNIP2, LCN2, LEF1, LNPEP, MCHR1, MUC3A, NEXMIF, OR2AE1, P2RY4, RND1, RNF212B, SAXO1, SCAND3, SKIC2, SLC26A7, SPACDR, TMC5, WHR1

Column: ncomms14421-s10.xlsx-Cluster36-40-Unnamed_25
Caption: Supplementary Data 9Gene and lncRNA lists and clusters in co-expression network
Genes (34): ADPRHL1, ANKRD10, ANKRD65, BACH1, BRSK2, CARS2, CDC16, CHAMP1, CLDND2, CST5, CUL4A, DCUN1D2, DEFB136, GDF10, HAUS4, HOXD10, HOXD11, IQCF1, KRT85, KRTAP9-9, MCF2L, OBI1, PCID2, PGBD4, RNASE10, SLC16A1, SLC9D1, SLN, TFDP1, TUBGCP3, UGGT2, UPF3A, WNT3A, ZFP41

Column: ncomms14421-s10.xlsx-Cluster36-40-Unnamed_33
Caption: Supplementary Data 9Gene and lncRNA lists and clusters in co-expression network
Genes (121): ACTR1A, AGBL3, ANAPC13, ANXA11, AP3M1, ARL3, ARMH3, ATAD1, BLOC1S2, BMPR1A, BTAF1, C22orf39, CALU, CAMK2G, CCAR1, CHCHD1, CHCHD3, CHUK, CISD1, CLP1, CNNM2, CNPPD1, COX15, COX7A2L, CPNE1, CUEDC2, CWF19L1, CYP20A1, DDX21, DDX50, DENND5A, DNAJB12, DPCD, DZIP3, ECD, EIF4A2, ERP29, EXOSC1, FRA10AC1, GBF1, GTF2E1, GTF2H3, GTF2I, H1-0, HERC4, HIF1AN, HNRNPF, HPS1, IDE, IPMK, KIFBP, LCOR, MAPK1, MED28, METTL2B, MINPP1, MISO1, MMS19, MRPL43, MRPS16, MRPS35, NOC3L, NOLC1, NPM3, PARG, PCGF6, PDCD11, PEX13, PGAM1, PGAM4, PGAP1, PI4K2A, POLL, POLR3A, POU2AF3, PPA1, PPRC1, PUDP, QTRT2, R3HCC1L, RABGEF1, REEP3, RMP64, RNF7, RPE, RPP30, RUFY2, RUVBL1, SAAL1, SAR1A, SEC24C, SELENOH, SGPL1, SGSM3, SLC30A6, SLF2, SPAST, STRBP, TAF1D, TAF5, TBC1D12, TCAF1, TCTN3, TIMM10B, TIMM23, TM9SF3, TMEM167B, TMEM230, TMUB1, TNKS2, TYW5, UBE2D1, UBTD1, VPS26A, VPS54, ZDHHC16, ZDHHC6, ZFAND2B, ZFYVE27, ZNF92, ZXDC

Column: ncomms14421-s10.xlsx-Cluster41-43-Unnamed_1
Caption: Supplementary Data 9Gene and lncRNA lists and clusters in co-expression network
Genes (18): ASCL4, CEACAM18, DEFB125, DEFB131A, DOP1A, GPR87, IFNA4, KLK14, KRT77, KRTAP13-2, MBD3L1, MINAR2, MYH7, OR14A16, OR7G2, SERPINB12, SLC35G3, TBXT
